Paper: PMC12211841
Gene lists read by software from the paper's tables and supplementary files (Rummagene). Names were converted to human gene symbols, whatever the organism studied; row order is not kept.

Column: jitc-13-6-s001.docx-0-Target
Genes (23): B3GAT1 CCR7 CD14 CD19 CD27 CD274 CD33 CD38 CD4 CD69 CD8A CTLA4 IL10 IL17A IL2 IL3RA IL4 IL7R KIT LAMP1 NCAM1 PTPRC TNFRSF9
